Gene lists read by software from the paper's tables and supplementary files (Rummagene). Names were converted to human gene symbols, whatever the organism studied; row order is not kept.

Genes (6): CCL4, COL19A1, LILRB1, OR12D3, PHLPP1, PMS2
Column: v1.xml-Table_4-Gene

Paper: PMC10315187
